Paper: PMC10751926
Gene lists read by software from the paper's tables and supplementary files (Rummagene). Names were converted to human gene symbols, whatever the organism studied; row order is not kept.

Column: fmed-10-1289952.nxml--Mapped_gene_s
Caption: Most of the CYP1B1 mutations responsible for a maldeveloped and dysfunctional TM are missense (**Table 5**)  SNPs of PACG susceptibility loci identified in different glaucoma cohorts (source: GWAS Catalog)SFRP4, EPDR1GLIS3FAM102A, DPM2FERMT2COL11A1PCMTD1PLEKHA7
Genes (5): COL11A1, FERMT2, GLIS3, PCMTD1, PLEKHA7
